Source: Rummagene, which extracts columns of genes from supplementary tables. Genes are given as human symbols even where the study used another organism, and not in the table's order.

Genes (453): ADGRF3 ADHFE1 AGBL3 AGER AGPAT2 ALKAL2 AMPD3 AMT ANGEL1 ANGPT1 ANKRD61 AP1AR AP1G2 AP1S1 APBA1 APOBEC3C APRT ARHGAP11A ARHGDIA ARHGEF25 ARHGEF39 ARID3B ARL2 ARMCX4 ARPC1B ARRB2 ASCL2 ATF6B B3GALNT2 BACE2 BAIAP2L1 BCAR3 BCL11A BCL6 BLACAT1 BMAL1 BMF BRD10 BTBD7 C12orf60 C17orf67 C1R C1orf115 C8orf58 CA11 CA2 CALHM2 CAMKV CAPN6 CC2D1B CCDC112 CCDC13 CCDC167 CCKBR CD72 CD9 CDC42BPB CDH4 CDK18 CDK3 CDKN2C CELF5 CHRFAM7A CHTF8 CITED1 CKLF-CMTM1 CKMT1A CLDN6 CLSPN CLVS1 CNN2 COL4A6 COL8A1 COPZ2 COQ8A CORO1B CPLANE2 CPVL CRABP1 CRABP2 CSKMT CTSC CTTNBP2 CX3CL1 CYBA CYP27A1 CYP39A1 CYTH1 DACH1 DBP DCBLD1 DDAH2 DDIT4L DDX24 DEAF1 DERL3 DIPK1A DIPK2A DLG5 DMKN DNAAF2 DNAI1 DNASE1L1 DNM1 DRC10 DSG2 DTNA DTX2 EBF1 EBF2 ECHDC3 EFCAB12 EGF EHMT2 EIF5B EMP3 ENHO EPCAM EPHX2 EPOR ERVMER34-1 ERVW-1 FAM117A FAM20A FAM3C FAR2 FBLL1 FBLN2 FBLN7 FBN1 FGF8 FGF9 FGFRL1 FGGY FHL3 FLAD1 FMN2 FOXG1 FRG1 FRMD5 FRZB FTSJ3 FUOM FZD4 FZD5 GAL3ST1 GATAD2B GBA1 GCNT1 GGACT GNB4 GNG7 GOLGA8K GON7 GPC3 GPM6A GPR143 GRB10 GRM2 GSDME GTF2H2C_2 HCN3 HDHD3 HECTD3 HES5 HHAT HIVEP3 HLA-B HLA-DPB1 HSD17B14 HYAL3 HYI IDH3A IFNGR2 IGDCC4 IGLON5 IGSF9 IL32 IL4R INTS3 IRS4 ISYNA1 ITGA9 ITPRIPL1 KANK1 KATNAL2 KBTBD4 KCNAB3 KDM8 KIAA1143 KIF5C KLF6 KLHL3 KLRG1 KRT8 LARGE2 LDAF1 LFNG LGALS3BP LGR5 LHX2 LIN28A LIN28B LLGL1 LMO1 LMO3 LRAT LRP4 LTBP1 MAB21L2 MAGI1 MAK16 MAP3K21 MAPK10 MARCHF10 MARCHF3 MARK1 MCUB ME3 MECOM METTL24 METTL26 MFAP2 MIDEAS MLYCD MME MMP25 MOB2 MOCS1 MPPED1 MT-ND6 MTARC2 MTSS1 MUC1 MYB MYCBP MYCN MYLK MYO10 MYO19 MYOZ3 NABP1 NAV1 NBL1 NECAB2 NEUROG1 NHLH2 NIPAL2 NKD2 NLGN1 NLRX1 NME4 NMRAL1 NOM1 NOS2 NPIPB6 NR1H2 NR2E1 NRG3 NSG1 NUAK1 NUDT17 OCLN OPLAH OSBPL1A OSBPL6 OTX1 PABPC5 PAFAH2 PAM PAX6 PCDHB11 PCDHB3 PCK2 PCSK5 PCSK9 PDE8A PDGFRB PDLIM4 PER3 PFN4 PGGHG PHC3 PHLPP1 PIGB PITPNM2 PKP2 PLA2G2C PLS1 PNPLA3 PRELID3A PRKCD PRRC2A PRTG PTP4A3 PTPN13 PTPN18 PTPRO PTPRU PTPRZ1 PWWP3A PXN RAB11FIP1 RAB3B RAB3IP RAB6B RABGAP1L RAPGEFL1 RASSF3 RBPJ RCAN1 RDH10 REC8 RECQL5 REEP6 RETSAT RGMA RGS14 RHOD RIPK2 RMND5B RNF208 RNF217 RPL36A-HNRNPH2 RPSA RSPH1 RTL5 RTN4R RUMY1 RWDD2B RXRB SCUBE1 SDC1 SDC3 SDC4 SELENBP1 SEMA3F SEMA4B SEMA4D SERF1A SERF1B SERPINB6 SFXN2 SFXN3 SGIP1 SH3KBP1 SH3PXD2A SHMT2 SIDT2 SIRAL2 SLC10A3 SLC17A5 SLC1A4 SLC25A25 SLC25A26 SLC27A2 SLC29A2 SLC2A12 SLC37A4 SLC45A3 SLC60A1 SLC6A8 SLC7A3 SLC8B1 SLIT2 SMCR8 SNX2 SORD SOX6 SP5 SP8 SPATA20 SPATA25 SPDYE16 SPIDR SPOP SPRYD3 SPTLC3 SSH3 SST ST3GAL2 STK36 STX1A STX3 SUSD6 SWSAP1 SYN1 SYNGR2 SYNJ2BP-COX16 SYTL2 TAF3 TBKBP1 TCP11L2 TES TET3 TFAP2C TFAP4 TFDP2 TFRC TLE4 TMEM132C TMEM150C TMEM205 TMEM255A TMEM267 TMEM51 TMEM52 TMOD4 TMPRSS5 TNFRSF12A TPRA1 TREX1 TRIB2 TRIM25 TSEN34 TSPAN33 TSSK4 TST TTC21A TTC39A TXNDC5 UBALD2 USP27X VAMP1 VARS1 VCAM1 VSIG10L WDR72 XKR5 ZBTB20 ZC3HAV1 ZDBF2 ZDHHC11 ZDHHC11B ZDHHC14 ZEB2 ZFP82 ZKSCAN7 ZNF160 ZNF211 ZNF215 ZNF35 ZNF425 ZNF503 ZNF516 ZNF521 ZNF536 ZNF547 ZNF581 ZNF695 ZNF703 ZNF791 ZP3
Column: 13578_2025_1443_MOESM10_ESM.xlsx-IC-NSCs-Unnamed_1

Genes (2369): AADAT AAMP AARSD1 ABCA1 ABCB5 ABCE1 ABHD13 ABHD14B ABHD17C ABHD3 ABHD4 ABHD5 ABLIM2 ABTB2 ABTB3 ACAA1 ACAA2 ACADSB ACAP2 ACAT1 ACO1 ACO2 ACOT11 ACSL4 ACSM3 ACTC1 ACTN1 ACTR2 ACTR3 ACTR5 ACTRT3 ADAM11 ADAM23 ADAMTS19 ADAMTS6 ADAR ADAT1 ADCK2 ADCY1 ADD1 ADD2 ADGRG6 ADGRL2 ADGRL3 ADHFE1 ADI1 ADM ADO ADPRS ADSS1 AFAP1 AGAP1 AGAP3 AGPAT3 AHSA1 AIFM1 AK1 AK4 AK8 AKIP1 AKIRIN2 AKT1 AKT2 ALAS1 ALDH5A1 ALPL ALYREF AMBN AMER1 AMMECR1 AMOTL1 ANAPC10 ANAPC15 ANKH ANKIB1 ANKLE2 ANKRD1 ANKRD13A ANKRD13B ANKRD16 ANKRD18A ANKRD18B ANKRD20A1 ANKRD44 ANKRD50 ANKRD6 ANKS1A ANO6 ANTXR2 ANXA6 AP1B1 AP1G1 AP1S1 AP3S1 AP5Z1 APBA1 APEX1 APH1B APLN APMAP APOL4 APOLD1 AQP7 ARCN1 AREL1 ARF1 ARFGAP3 ARFGEF2 ARG2 ARHGAP10 ARHGAP19 ARHGAP21 ARHGAP44 ARHGAP6 ARHGDIA ARHGEF1 ARHGEF19 ARHGEF9 ARID5A ARL2BP ARL4C ARL4D ARMCX5 ARMH3 ARNT ARNT2 ARPC2 ARPC4 ARPC5 ARPC5L ARPIN-AP3S2 ARV1 ASB1 ASB7 ASCC2 ASCC3 ASH1L ASH2L ASIC3 ASL ASMTL ASPHD2 ASS1 ASTE1 ASXL3 ATAD2 ATAD2B ATG13 ATG3 ATG4D ATG9A ATL3 ATN1 ATP11B ATP2A2 ATP5F1C ATP5PF ATP6AP1 ATP6V1B2 ATP6V1E1 ATP7A ATP7B ATP9A ATRN ATXN7L3 AVPI1 AXIN2 AXL B3GALNT1 B3GALT6 B3GAT1 B3GLCT B3GNT5 B4GALT1 B4GALT3 B4GALT5 BACE1 BACH1 BAG3 BAG5 BAIAP2 BAIAP2L1 BASP1 BCCIP BCL2 BCLAF1 BCOR BCS1L BEGAIN BEND5 BIVM BLACAT1 BLOC1S3 BLTP3B BMF BMPR1B BMPR2 BNIP1 BNIP2 BNIP3 BOP1 BRD3 BRD9 BRPF1 BRPF3 BSN BTBD3 BTBD6 BTF3 BTN2A1 BUD23 BYSL BZW1 C11orf24 C17orf58 C19orf47 C19orf53 C1QTNF1 C1S C1orf198 C1orf226 C1orf53 C2CD2L C2CD4C C3orf70 C6orf141 C6orf89 C8orf58 C8orf76 C8orf82 C9orf72 C9orf78 CABCOCO1 CACNA1E CACNG7 CADM4 CALCB CALM1 CALR CALU CAMK1G CAMK2D CAMK2N1 CANT1 CANX CAP1 CAPN10 CAPN2 CAPN5 CAPN6 CAPNS1 CAPS2 CAPZA1 CARMIL2 CASC3 CASP2 CASZ1 CAT CBFB CBL CBLB CBLL1 CBX3 CBX4 CBX6 CBY1 CCAR2 CCBE1 CCDC12 CCDC124 CCDC160 CCDC167 CCDC174 CCDC180 CCDC25 CCDC38 CCDC40 CCDC47 CCDC59 CCDC60 CCDC74A CCDC80 CCDC82 CCDC85C CCDC88C CCDC91 CCDC97 CCKBR CCN2 CCNK CCSER2 CCT7 CD151 CD276 CD2BP2 CD40 CD55 CD58 CD74 CD81 CD83 CD99 CD99L2 CDC14B CDC25A CDC37 CDC42 CDC42BPA CDC5L CDCA7L CDH11 CDH23 CDHR3 CDK16 CDK18 CDK2AP1 CDKL5 CDKN1B CDKN2B CDKN2C CDON CDR2 CDT1 CDV3 CDYL CEACAM21 CEBPG CEBPZ CELF1 CELF2 CENPL CENPVL3 CEP112 CEP170 CEP20 CEP85L CERS1 CERS4 CERS6 CES2 CETN3 CFAP144 CFAP221 CFAP251 CFAP276 CFAP300 CFAP46 CFAP91 CFAP92 CFL1 CFL2 CGGBP1 CGREF1 CHAF1B CHD8 CHERP CHGA CHKA CHMP4B CHMP6 CHN1 CHPF2 CHRDL1 CHST10 CHST12 CHST3 CHST7 CHST9 CHSY1 CHSY3 CHTOP CIAO1 CIMIP2B CIPC CISD3 CITED4 CIZ1 CKAP2L CKAP4 CKLF CLDN10 CLDN6 CLK3 CLPB CLPTM1 CLPTM1L CLPX CLTC CLTCL1 CLVS1 CLYBL CMAS CMTM1 CMTM3 CNIH3 CNN1 CNOT10 CNOT3 CNP CNPPD1 CNPY3 CNRIP1 CNTFR CNTN1 CNTN4 CNTNAP2 CNTNAP3C COBLL1 COCH COG4 COL26A1 COL4A6 COL6A1 COMT COPA COPB2 COPG1 COPG2 COPS5 COPS7A CORO1C CORO2B COTL1 COX17 COX20 COX5A CPEB4 CPS1 CPSF2 CPSF7 CPXM1 CRABP2 CRACR2B CRAT CREB3L2 CRELD2 CRISPLD1 CRK CRLF1 CRPPA CRTAP CRTC3 CRYZ CS CSGALNACT2 CSNK1D CSRNP2 CSRP2 CSTF2T CTBP2 CTC1 CTDNEP1 CTDSP2 CTNND1 CTNND2 CTNS CTSA CUL5 CWC15 CX3CL1 CXXC1 CXXC4 CXorf38 CYBA CYP27A1 CYP2C8 CYP39A1 CYP4V2 CYSTM1 CYTH1 CYTH3 CYYR1 DAB1 DACH1 DACH2 DACT3 DAD1 DAP DAP3 DAPK1 DBN1 DBNDD1 DBNDD2 DBNL DCAF1 DCAF11 DCAF12L2 DCAF13 DCAF7 DCAKD DCBLD1 DCHS1 DCLK2 DCP1A DCTD DCTN2 DCTN5 DCTN6 DDAH1 DDB1 DDIT4L DDOST DDX1 DDX10 DDX19A DDX21 DDX3X DDX56 DECR1 DEGS1 DEK DENND2B DENR DGCR6L DGKZ DHPS DHRS11 DHRS4 DHRS4L2 DHTKD1 DHX29 DHX37 DHX8 DIAPH1 DICER1 DIO2 DIO3 DIP2C DIS3 DISC1 DISP1 DLC1 DLGAP3 DLK1 DLL1 DLL3 DLX2 DLX5 DLX6 DMKN DMRTA1 DNAAF4 DNAI3 DNAJA1 DNAJB11 DNAJB12 DNAJB6 DNAJC13 DNAJC14 DNAJC17 DNAJC21 DNAJC3 DNAJC5 DNAJC7 DNASE2 DNM3 DNMT1 DNTTIP1 DOCK1 DOCK5 DOCK9 DOK3 DPH1 DPH3 DPM1 DPP9 DPY19L1 DR1 DRAP1 DRC11 DROSHA DRP2 DSC2 DSG2 DSN1 DSP DTD2 DTX4 DUS3L DUSP7 DYNLT3 DYRK2 DYRK3 E2F6 EBF1 EBF4 ECD ECEL1 ECPAS ECRG4 EDNRA EEF1AKMT1 EEF1E1 EEF2KMT EFEMP1 EFHD1 EFHD2 EFNA1 EFNB3 EFR3A EFTUD2 EGF EGFR EHD4 EID1 EIF1 EIF1AD EIF2A EIF2AK2 EIF2B3 EIF2D EIF2S1 EIF3B EIF3C EIF3J EIF4A3 EIF4G1 EIF4G2 EIF5 ELAC1 ELAVL1 ELF1 ELK3 ELL ELMO2 ELOA ELOC ELOVL4 EMC7 EME2 EN1 ENDOD1 ENKUR ENO2 ENOPH1 ENOX2 ENPP1 ENTPD6 EOLA1 EP400 EPB41L1 EPB41L2 EPB41L4B EPC1 EPHA4 EPHA7 EPM2AIP1 EPN2 EPOP EPS15L1 EPS8 EPS8L1 ERCC3 ERGIC1 ERGIC2 ERLIN1 ERMP1 ERO1B ERRFI1 ESD ESS2 ETFB ETFDH ETNK2 ETV6 EVA1B EVC EVI5 EWSR1 EXOC2 EXOC3 EXOC7 EXOSC4 EXOSC6 EXT2 EYA2 F11R FAAH FADS2 FAF2 FAHD2A FAM114A2 FAM120A FAM133B FAM168B FAM171B FAM177A1 FAM184A FAM193A FAM20B FAM219A FAM241B FAM3A FAM3C FAM89A FARSA FAS FAT1 FAT4 FBF1 FBRS FBXL18 FBXO27 FBXO44 FBXO45 FBXO9 FBXW5 FCHSD2 FDFT1 FEM1A FEM1B FER FERMT2 FEZ1 FEZF1 FEZF2 FGD5 FGF8 FGFR1 FGFR1OP2 FHIP1A FIGNL1 FILIP1 FKBP14 FLI1 FLOT2 FN3KRP FNBP1 FNDC3B FOXC1 FOXG1 FRAT2 FREM1 FREM2 FRMD6 FRMPD3 FRS2 FRZB FSCN1 FTH1 FTL FTO FUBP1 FUBP3 FUT4 FXR2 FYN FZD2 FZD4 FZD5 FZD8 FZR1 GADD45G GAL3ST4 GALK1 GALNT10 GALNT2 GALNT4 GALT GANAB GARIN5A GAS2 GASK1A GASK1B GATAD2A GBA1 GBE1 GBF1 GCA GCH1 GCHFR GDAP1 GDPGP1 GGA3 GHRH GIPC1 GIT1 GLB1L2 GLCE GLDC GLE1 GLG1 GLI2 GLIPR1 GLRB GLRX GLRX2 GLYATL1 GLYR1 GMEB1 GMPS GNA12 GNA13 GNAI1 GNAI3 GNAQ GNB2 GNB4 GNG11 GNG12 GNG2 GNG7 GNS GOLGA5 GOLM2 GOLT1B GORASP1 GOSR1 GOSR2 GOT1 GPATCH1 GPATCH11 GPATCH3 GPATCH4 GPC1 GPC3 GPC4 GPC6 GPHRA GPM6B GPR137B GPR153 GPR160 GPRC5C GPSM2 GPX7 GRHL3 GRK2 GRM3 GRSF1 GRWD1 GSK3A GSN GSPT1 GSTO1 GTF2A1 GTF2H1 GTF2H2 GTF3C1 GTPBP1 GTPBP4 GTPBP6 GUCD1 GYG1 GYPC GYS1 H1-2 H2BC3 H2BW2 H3C11 H4C13 H4C6 HARS1 HAUS7 HCFC1 HDAC2 HDAC9 HDC HDX HEATR3 HEG1 HENMT1 HERC2 HES5 HEXA HEY1 HEY2 HGH1 HIP1 HIPK2 HIPK3 HK1 HLA-A HLTF HM13 HMCN1 HMGA2 HMGB1 HMGCLL1 HMGXB4 HMSD HNMT HNRNPDL HNRNPK HNRNPUL1 HPCAL1 HPSE2 HRAS HSD17B14 HSD17B4 HSD17B8 HSDL2 HSP90AB1 HSP90B1 HSPA12B HSPA4 HSPA5 HSPA8 HSPA9 HSPD1 HSPE1-MOB4 HSPH1 HYAL3 HYI HYPK IAH1 IBTK ID4 IDE IER2 IER5 IER5L IFI35 IFI6 IFIT5 IFITM1 IFNGR1 IGDCC3 IGF1R IGF2BP3 IGFBP3 IGFBP5 IGSF1 IK IKBKE IL1RAP IL6ST ILK IMMT INAFM2 ING1 INPP1 INPP4B INPP5J INTS5 IPO11 IPO13 IPO7 IQCE IQGAP1 IQGAP2 IQSEC1 IQSEC2 IREB2 IRS1 IRS4 ISG20L2 ITFG1 ITGA2 ITGA7 ITM2C ITPK1 ITPRIP IVD JADE3 JAG1 JAK1 JAM2 JAM3 JARID2 JCAD KARS1 KAT5 KATNA1 KATNAL2 KCNG1 KCNK2 KCNS3 KCTD10 KCTD11 KCTD12 KCTD15 KCTD2 KCTD20 KDELR2 KDM1B KDM5A KDR KHDRBS3 KHSRP KIAA1755 KIAA2013 KIDINS220 KIF26B KIF2A KIF3B KIF4A KIFAP3 KIFC1 KIRREL2 KLC1 KLF12 KLF3 KLHDC10 KLHDC8A KLHDC9 KLHL15 KLHL25 KLHL29 KLHL42 KLHL7 KLHL9 KLRD1 KMT2C KMT5A KMT5B KNOP1 KPNA1 KPNA3 KPNA6 KPNB1 KRR1 KRT18 KRT8 KSR1 L3MBTL2 LAMA1 LAMA5 LAMB1 LAMB2 LAMC1 LAMTOR5 LANCL2 LARGE2 LARP1B LARP4B LASP1 LATS1 LDLR LDLRAP1 LEMD2 LEMD3 LETM2 LGI1 LGR5 LHFPL6 LIG1 LIMA1 LIMD1 LIN7A LINGO1 LIPA LIPG LITAF LLGL2 LMF1 LMF2 LMNB2 LMO7 LMTK2 LNPEP LNPK LPAR4 LPCAT1 LPIN2 LRATD1 LRCH1 LRCH3 LRFN1 LRFN4 LRP2 LRP3 LRP8 LRRC10B LRRC17 LRRC3 LRRC47 LRRC4B LRRC4C LRRC51 LRRC59 LRRC8A LRRCC1 LRRFIP1 LRWD1 LSAMP LSM11 LTBP1 LTBP3 LTN1 LTV1 LYAR LYPD6 LYRM2 LYZ MACIR MACROD2 MACROH2A1 MAD1L1 MADD MAFF MAGED4B MAGOHB MAK MALT1 MAMDC2 MAML2 MAML3 MAMLD1 MAN2A2 MAN2B2 MAOA MAP1S MAP2 MAP3K20 MAP3K21 MAP3K8 MAP4 MAP7D3 MAPK10 MAPK11 MAPK12 MAPK9 MAPKAPK3 MAPKBP1 MAPRE1 MARCHF6 MARCHF8 MARCKS MARK2 MARS2 MARVELD1 MAST1 MATN2 MAX MAZ MBD1 MBD6 MBIP MBLAC2 MBTPS1 MCEE MCM2 MCTS2 MDC1 MDFI ME3 MEAK7 MECOM MED1 MED12 MED13 MED13L MED17 MED22 MED27 MEGF9 MEIS2 MEIS3 MELTF MESD METTL16 METTL24 MEX3B MEX3C MFHAS1 MFN2 MFNG MFSD1 MGAT1 MIA3 MID1 MID1IP1 MID2 MIEF1 MINDY3 MIOS MLEC MLH1 MLH3 MLLT3 MLX MLYCD MMAA MMACHC MMP16 MMP2 MMP25 MMUT MNT MON1A MON1B MORF4L1 MORF4L2 MOSPD1 MPC1 MPHOSPH6 MPP3 MPPED1 MRFAP1 MRGBP MRM2 MROH1 MRPL35 MRPL39 MRPS14 MRPS17 MRPS35 MRPS6 MSANTD3 MSH5 MSH6 MSL3 MSN MSRB2 MT2A MTDH MTMR1 MTMR2 MTPN MTRES1 MTREX MTSS1 MTUS1 MUC12 MUSTN1 MVB12B MVK MX1 MXD3 MYCBP2 MYCL MYDGF MYH3 MYL12A MYLIP MYO16 MYO5C MYO9A MYOF MYORG NAA25 NAA60 NAB2 NABP1 NABP2 NACC2 NAGK NAGPA NARS1 NAT14 NAV1 NAV2 NAV3 NBN NCALD NCAM1 NCBP1 NCBP2 NCLN NCOA5 NCOA6 NCR3LG1 NDNF NDRG1 NDRG2 NDRG3 NDST3 NDUFA8 NDUFB10 NDUFS2 NDUFS4 NDUFV1 NDUFV2 NDUFV3 NEBL NEDD9 NELFA NELFCD NET1 NF2 NFATC1 NFE2L1 NFIC NFYA NHSL1 NHSL2 NIBAN1 NID2 NINJ1 NIP7 NIPAL2 NISCH NLRP2 NMB NME1-NME2 NMT1 NNAT NOC2L NOC3L NOG NOL10 NOLC1 NOMO3 NOP14 NOP16 NOP58 NOS1AP NOS2 NOTCH2NLC NOVA1 NPC2 NPIPA9 NPY2R NR2F1 NRBP2 NRDE2 NRF1 NRGN NRSN2 NRTN NSD1 NSFL1C NSUN2 NSUN3 NSUN4 NSUN7 NT5E NUBP1 NUBP2 NUDCD3 NUDT12 NUDT21 NUDT3 NUDT6 NUFIP2 NUP188 NUP214 NUP43 NUP50 NUP62 NUP88 NXN OAF OCLN ODAD2 ODF2 OGDH OGFR OLFML3 ONECUT1 OPA3 ORAI1 OS9 OSGIN2 OSTF1 OTUB2 OTUD1 OTX1 OTX2 OVCA2 P3H2 P3H4 P4HA1 P4HB PABIR1 PABPC4L PABPC5 PACS1 PACSIN2 PAK1 PAK1IP1 PALM2AKAP2 PANK1 PANK4 PANX1 PAQR4 PAQR7 PARD6A PARP12 PATL1 PAXIP1 PBRM1 PBX1 PBX3 PBX4 PCBP1 PCDH1 PCDH19 PCDHA3 PCDHB11 PCDHB13 PCDHB14 PCDHB15 PCDHB16 PCDHB5 PCDHGA9 PCDHGB1 PCDHGB6 PCDHGC3 PCDHGC4 PCGF5 PCM1 PCMT1 PCSK4 PCSK5 PCYT1A PDAP1 PDCL PDE4B PDGFB PDGFC PDHA1 PDIA3 PDIA4 PDIA5 PDIA6 PDK3 PDLIM1 PDLIM5 PDS5B PDSS2 PDZD2 PDZD8 PEAR1 PEDS1 PELI1 PELP1 PERP PES1 PEX11B PEX3 PFAS PFDN6 PFKFB3 PGCKA1 PHACTR4 PHC3 PHF12 PHF2 PHF20L1 PHF21A PHF21B PHF8 PHLDA1 PHLDA2 PHLDB2 PHLPP1 PHYHD1 PI4KA PIANP PICALM PIGT PIGX PIK3AP1 PIK3C2B PIK3CB PIK3R2 PIM3 PIN1 PIP4K2B PIPOX PIR PITPNA PITPNB PJA2 PKD1 PKDCC PKM PKNOX2 PLA2G7 PLAGL1 PLAT PLAU PLAUR PLCB1 PLCB2 PLEC PLEKHA1 PLEKHD1 PLEKHF2 PLEKHH3 PLEKHJ1 PLOD1 PLOD2 PLRG1 PLS1 PLTP PLXNB2 PLXNC1 PMAIP1 PML PMM1 PNMA2 POC5 PODXL2 POFUT4 POGLUT3 POLA1 POLDIP2 POLDIP3 POLH POLK POLR1B POLR1G POLR2B POLR2E POLR3A POLR3B POLR3D POM121 POM121C POMP PON2 POPDC2 POR PPAN PPARD PPFIA2 PPHLN1 PPIB PPIC PPIL2 PPM1A PPM1B PPM1F PPP1R12B PPP1R15A PPP1R15B PPP1R16A PPP1R3F PPP1R7 PPP1R8 PPP1R9B PPP2R1A PPP2R2B PPP2R2D PPP2R5D PPP3R1 PPP4R1 PPP4R4 PPP6R2 PPT2 PQBP1 PRC1 PRDM10 PRDM11 PRDM2 PREB PREP PRICKLE2 PRKACA PRKAG1 PRKAR1A PRKCD PRKD3 PRMT2 PRMT6 PROCR PROSER2 PRPF18 PRPF19 PRPF4 PRPF8 PRPSAP1 PRR11 PRR16 PRRC2A PRRC2C PRSS23 PSD3 PSMA1 PSMA3 PSMC1 PSMC3 PSMC3IP PSMC5 PSMC6 PSMD1 PSMD12 PSMD13 PSMD3 PSMD4 PSMD6 PSMD8 PSMD9 PSME3IP1 PSME4 PTOV1 PTPA PTPN11 PTPN2 PTPN5 PTPN9 PTPRA PTPRG PUM3 PURA PWWP3A PWWP3B PXK PXMP2 PYROXD1 QKI QSOX2 R3HCC1 RAB11FIP1 RAB14 RAB15 RAB18 RAB1A RAB21 RAB35 RAB38 RAB39A RAB6A RAB7A RABEP1 RABEPK RABL3 RAC1 RALB RALGAPB RANBP10 RANBP3 RANBP9 RAP1A RAP1GDS1 RAP2C RAPGEF1 RAPH1 RASA1 RASA3 RASA4B RASAL2 RASSF3 RASSF7 RASSF8 RB1 RBCK1 RBM11 RBM22 RBM26 RBM3 RBM33 RBM39 RBM8A RBMS3 RBMXL1 RBPMS2 RBSN RCC2 RCL1 RDH5 RELL1 REPS1 RER1 RETREG2 REV1 REXO1 REXO5 RFC1 RFLNB RFTN2 RGL1 RGL2 RGP1 RGS10 RGS16 RGS3 RHOA RHOB RHOBTB3 RIBC2 RIC3 RIMBP2 RIN3 RIOK1 RIPK1 RLIM RLN2 RMDN3 RND1 RNF126 RNF138 RNF150 RNF185 RNF216 RNF217 RNF24 RNF41 RNFT1 ROBO1 ROBO2 ROBO3 ROR2 RPL17-C18orf32 RPL7L1 RPN1 RPP21 RPS6KA5 RPS6KB1 RPS6KC1 RPTOR RPUSD1 RRAGA RRAS RRP36 RRP7A RRP8 RRP9 RSAD1 RSPRY1 RTF2 RTL1 RTL5 RTL8B RTL8C RUVBL1 RUVBL2 RWDD1 S100A6 SACK1G SACM1L SACS SAMD1 SAMD4B SAMD8 SAP30L SARS1 SAT1 SATB2 SBDS SC5D SCARF2 SCFD1 SCFD2 SCG3 SCGN SCRN1 SCUBE1 SCYL1 SDC3 SDE2 SDF2L1 SDK1 SEC11C SEC14L1 SEC16A SEC24A SEC24D SEC31A SEC61A1 SEC61A2 SEC61G SECISBP2 SEL1L SEL1L3 SELENBP1 SELENON SELENOS SEMA3A SEMA3D SEMA5A SEPHS1 SEPTIN11 SEPTIN2 SEPTIN4 SEPTIN5 SEPTIN6 SEPTIN7 SEPTIN9 SERBP1 SERPINB6 SERPINE1 SERPINF1 SERPINH1 SERTAD2 SERTAD4 SET SETBP1 SETMAR SF3A2 SF3A3 SF3B2 SF3B4 SFPQ SFSWAP SFT2D1 SFXN5 SGCE SH2B1 SH2B2 SH3BGRL SH3BGRL2 SH3BGRL3 SH3BP2 SH3BP5 SH3BP5L SH3GLB1 SH3PXD2B SHC2 SHC3 SHCBP1 SHISA2 SHISAL2B SHOX2 SHROOM2 SHROOM4 SHTN1 SIAE SIK1 SIN3A SIN3B SIPA1L2 SIRPA SIRT3 SIX3 SIX5 SKA1 SKA2 SKIC8 SKIDA1 SLC12A2 SLC13A3 SLC1A2 SLC22A23 SLC22A31 SLC23A2 SLC25A11 SLC25A15 SLC25A25 SLC25A44 SLC25A5 SLC25A53 SLC25A6 SLC27A2 SLC27A4 SLC29A2 SLC2A10 SLC2A12 SLC30A4 SLC35B1 SLC35B3 SLC35C1 SLC35D1 SLC35E3 SLC35F1 SLC35F4 SLC35F6 SLC35G2 SLC38A12 SLC39A3 SLC39A8 SLC43A1 SLC44A1 SLC45A4 SLC4A2 SLC4A4 SLC71A2 SLC8A1 SLCO4A1 SLF2 SLFN12 SLFN13 SLFNL1 SMARCA1 SMARCE1 SMC2 SMIM12 SMNDC1 SMOC1 SMOX SMPD1 SNAI2 SNAPC5 SNCA SND1 SNRNP200 SNRNP25 SNRPB2 SNRPD1 SNTA1 SNUPN SNW1 SNX27 SNX3 SNX4 SNX8 SOBP SORBS1 SORCS1 SOSTDC1 SOWAHC SOX12 SOX13 SOX6 SOX9 SP8 SPATS2L SPCS3 SPIN4 SPINDOC SPIRE1 SPON1 SPOP SPOUT1 SPRED1 SPRED2 SPRING1 SPRY2 SPSB4 SPTAN1 SPX SQLE SRCAP SREBF2 SRF SRGAP1 SRGAP2 SRGAP2C SRP54 SRP68 SRPK2 SRRT SSBP4 SSC4D SSH3 SSR1 SSR3 SSRP1 ST13 ST3GAL4 ST6GALNAC3 ST6GALNAC5 ST7 ST8SIA4 STAC STAM2 STAP2 STARD4 STARD8 STAT3 STC1 STIL STIM2 STIP1 STK26 STK35 STK39 STMN3 STON2 STOX2 STRN4 STT3A STUB1 STX10 STX12 STXBP2 STXBP5L SUB1 SUCLG1 SUGT1 SUN1 SUN2 SUPT16H SUPT20H SURF4 SYAP1 SYBU SYMPK SYNCRIP SYNE1 SYNGR2 SYNJ1 SYNPO SYNRG SYT10 SYVN1 SZRD1 TAB3 TACC2 TAF12 TAF2 TAF3 TAF5L TAGLN2 TAL2 TAMALIN TANC2 TANGO2 TAOK3 TARDBP TARS1 TASOR2 TBC1D10A TBC1D24 TBC1D9B TBL3 TBX1 TCEA1 TCEAL3 TCEANC TCF12 TCF25 TCF7L2 TCP11L1 TDRD3 TEK TELO2 TENT4A TES TET3 TEX15 TEX2 TEX264 TFE3 TFIP11 TFPI TGFB1 TGFB2 TGFBR1 TGFBR2 TGM2 TGOLN2 TH THAP1 THAP4 THG1L THRAP3 THUMPD1 TIAL1 TIGD6 TIGD7 TIMELESS TIMM21 TIMM8B TIMP2 TIPIN TIRAP TK2 TKTL1 TLCD4 TLCD4-RWDD3 TLE4 TLL2 TLN1 TLN2 TM2D3 TM4SF19 TMBIM4 TMC6 TMEM126A TMEM127 TMEM131L TMEM144 TMEM158 TMEM17 TMEM18 TMEM185B TMEM198 TMEM200C TMEM201 TMEM214 TMEM229A TMEM250 TMEM255A TMEM263 TMEM268 TMEM37 TMEM39B TMEM43 TMEM47 TMEM52 TMEM67 TMEM70 TMEM74 TMEM94 TMOD3 TMPO TMSB15A TMSB4X TMTC1 TMX2 TMX4 TNFRSF1A TNFRSF21 TNIK TOLLIP TOMM40 TOMM40L TOPBP1 TP53I11 TP53RK TPD52 TPM3 TPM4 TRA2A TRAF3IP2 TRAF4 TRAF5 TRAFD1 TRAM2 TRAPPC11 TRAPPC12 TRERF1 TRIB2 TRIM2 TRIM25 TRIM28 TRIM4 TRIM41 TRIM9 TRIP12 TRMO TRMT1L TRMT6 TRMT61A TRPS1 TRRAP TSC22D2 TSLIG3C TSN TSNAX TSPAN11 TSPAN14 TSPAN33 TSPYL5 TSSC4 TTC21B TTC38 TTC39C TTL TTLL4 TTYH3 TUBB2A TUBB2B TUBB6 TUBGCP2 TUBGCP3 TUNAR TWSG1 TXNDC16 TXNDC9 TYSND1 TYW1 TYW1B UBA2 UBALD1 UBAP1 UBAP2L UBE2A UBE2E3 UBE2K UBE2L3 UBE2L6 UBE2Q2 UBE2R2 UBE3B UBE3C UBE4A UBP1 UBTF UBXN2A UCHL5 UCK1 UCP2 UFD1 UFM1 UFSP2 UGGT1 ULK2 UNC5A UNC80 URGCP USB1 USF2 USF3 USP1 USP10 USP11 USP13 USP14 USP15 USP16 USP22 USP32 USP36 USP38 USP44 USP45 USP53 USP6NL USP7 USP9X UTP11 UTP14A UTP23 UXS1 VAMP8 VBP1 VCAN VCL VCP VDAC1 VDAC3 VEZT VIPR2 VMA12 VMP1 VPS16 VPS26C VPS29 VPS35L VPS37C VPS41 VPS45 VPS4A VPS50 VPS51 VSTM4 VTI1B VWA1 VWCE WAPL WARS2 WASHC2C WBP11 WDR1 WDR20 WDR33 WDR44 WDR55 WDR5B WDR82 WIPF1 WIPF3 WIZ WLS WNT5B WRNIP1 WSCD1 WWC2 WWC3 WWP2 XAB2 XPA XPNPEP1 XPO4 XRRA1 XXYLT1 XYLB YAP1 YARS1 YES1 YIPF4 YIPF5 YJU2 YKT6 YTHDF1 YWHAB YWHAG YWHAH YY1AP1 YY2 ZBED1 ZBED4 ZBTB1 ZBTB11 ZBTB12 ZBTB34 ZBTB48 ZC3H14 ZC3H15 ZC3H3 ZC3HAV1 ZCCHC2 ZCCHC24 ZCCHC3 ZCWPW1 ZDBF2 ZDHHC2 ZDHHC3 ZDHHC5 ZDHHC8 ZEB2 ZFP3 ZFP36 ZFP36L2 ZFP69B ZFPM2 ZFR ZFR2 ZFX ZFYVE16 ZFYVE21 ZHX2 ZHX3 ZIC2 ZIC5 ZKSCAN1 ZMAT2 ZMIZ1 ZMYM6 ZMYND11 ZMYND8 ZNF106 ZNF136 ZNF146 ZNF17 ZNF175 ZNF202 ZNF213 ZNF22 ZNF226 ZNF25 ZNF256 ZNF275 ZNF282 ZNF300 ZNF302 ZNF304 ZNF318 ZNF320 ZNF329 ZNF333 ZNF346 ZNF354A ZNF367 ZNF385B ZNF410 ZNF415 ZNF423 ZNF426 ZNF428 ZNF436 ZNF438 ZNF44 ZNF442 ZNF507 ZNF524 ZNF546 ZNF587 ZNF592 ZNF596 ZNF598 ZNF611 ZNF619 ZNF622 ZNF624 ZNF625 ZNF658 ZNF677 ZNF678 ZNF684 ZNF687 ZNF699 ZNF709 ZNF710 ZNF768 ZNF772 ZNF777 ZNF791 ZNF800 ZNF827 ZNF830 ZNF853 ZNF862 ZNF880 ZNRD2 ZNRF2 ZNRF3 ZSCAN2 ZSCAN25 ZSWIM6 ZSWIM8 ZXDC ZYX ZZEF1
Column: 13578_2025_1443_MOESM10_ESM.xlsx-HD-NSCs-HD-NSCs

Paper: PMC12239503 (part 3 of 5)
